Paper: PMC4815258 (part 1 of 3)
Gene lists read by software from the paper's tables and supplementary files (Rummagene). Names were converted to human gene symbols, whatever the organism studied; row order is not kept.

Column: 13148_2016_201_MOESM2_ESM.xls-Tab1_L-P6-DEG-Table_1_Differential_expression_genes_between_L_and_P6_cell_lines
Genes (522): SAP25, IFIT2, AREG, FLRT2, IL1R1, BZW1, SERPINH1, IGFBP5, EFEMP1, CLDN1, ISLR, LCP1, VEGFA, CDH11, CCL7, CCL5, BRICD5, VCAN, KLF5, AHR, DHX58, ZC3H12A, ACP7, LY6K, VLDLR, DOK6, HAS1, PILRB, ELFN2, TRAF1, ADAM8, USP18, NECTIN3, CNIH3, TNFRSF1B, TLE3, SERPINB2, COL1A2, GPRC5A, FMOD, FLT1, CRABP2, NRGN, PCSK1, ISYNA1, RASSF7, HERC4, OAS2, COL5A1, GPC1, TVP23C-CDRT4, VCAM1, TMX3, LRIG1, IL18BP, GSDMB, KCNE4, S100A10, TGFBR3, CREG1, PTGFR, CHRM2, FBLN5, CHST2, ITGA7, IL11, PLSCR1, BNIP3, SLC39A8, COL5A2, TMTC2, SERPINA1, TRPA1, STMN3, ADORA1, IRF9, HNRNPDL, SLC22A15, IRF7, SAMHD1, BST2, LY6E, DEPP1, SMIM43, IFI6, CRISPLD2, PPP1R3C, STAT2, SCN9A, RBPMS2, CXCL10, PTGS1, MT1F, RNASET2, CRADD, AKR1B10, XAF1, UBALD2, RPS6KA2, MEF2B, ADAMTS1, AKR1C1, CMTM1, SLC38A5, TSSK3, AKR1C2, NEDD4L, PDE10A, SLC6A8, CEMIP, SAMD9L, PCSK9, CLGN, HGF, CD248, GYS1, HSP90B1, ACTR6, IFITM1, FLNB, ISG20, AKR1C3, CSF2, NCAM2, AMPD3, IFI35, DTNA, CCSER2, IFIT1, CSGALNACT1, PDK1, CYP1B1, SPON2, ATF3, TXNDC5, ID1, CCL2, TXNDC17, NEO1, XYLT1, PODXL, SAA2, PTGES, PINLYP, PRUNE2, GDF15, MARCKS, HDAC9, COL3A1, MYO1D, PARP12, C3, CKB, MRGPRX3, TNNT1, PRICKLE1, ARNT2, SAA2-SAA4, TNFRSF10D, EID3, FAM162A, GRK4, PPBP, AADAC, ITGA10, PI16, ABI3BP, IFI27, TMEM106C, CRLF1, SNAI1, P4HA3, CDCP1, SAA1, POU2F2, CCN4, PDK4, FLRT3, CDH6, PCDH9, TNFSF4, CCR10, COXFA4L3, DDX60, TIMP1, SBSN, LTB4R, F2R, PDE7B, NES, NPR3, EDNRA, STAP2, CARMIL1, IGFBP4, PLA2G4C, CA9, S100A6, HEPHL1, MYO10, CPE, FUCA1, SNAP25, STARD10, CNTN3, ZNF343, CHST1, PAQR5, CD55, FOXF1, PTPN3, OASL, PDE4D, BATF2, DMPK, HMGA2, MT1A, GBP5, FLNC, IL1B, MTMR2, NEDD9, NFE2L3, KRT7, STRIP2, LDHA, TRABD2A, IGF2, LTBP1, ABCB6, COL10A1, COQ8A, DDX10, DCBLD1, ERRFI1, REC8, EPHX1, ETV7, LXN, FMN2, COLEC12, RRAD, GALNT5, ID4, PAPPA, ADGRG1, H1-0, COL5A3, IL13RA2, SHROOM3, LSAMP, TNFAIP3, NRN1, HES4, SLC7A11, RBM26, DHRS2, SLC8A1, CHI3L1, DAW1, PRRX2, BTBD19, BAG2, APOC1, CLU, NID2, PDXDC1, FHL1, RBP5, GMPR, NPTX1, PTPRN, MX2, CRIP1, CDH10, MOK, IFI44, DYNLT4, ACO1, TRHDE, TMEM132B, SLC37A2, MCAM, G6PD, NEFM, NR1D1, DTX3L, EYA3, C1QL1, ARHGAP29, ACKR3, DSG2, C11orf87, CLMB, KCNE1, PTP4A1, SPOCK1, IL33, MX1, PTGS2, PTPRB, CAV1, OLFML3, RIGI, CLEC2D, CUL4B, RGS4, KRTAP1-5, LIMS2, SLC16A6, ABCA1, CDKN2A, GSTA4, NEMP1, IL4I1, GADD45A, JAM2, HDAC5, EHF, PIR, CEACAM19, SPINT1, TGFBI, RHOU, SLC1A3, MASP1, APOE, ST3GAL6, P4HA1, IGFBP3, GNG8, GPHRA, ADAM12, ATG16L2, ACSS3, GRIA1, PBX1, PMAIP1, FANCA, MMP9, MYOCD, RALGAPB, TFPI2, CCNO, FAM167A, OLFML2A, IL7R, SLC7A2, OAS1, IRF1, FBN1, TGFBR1, ANGPT1, SLC16A4, ENPP2, THBD, PLOD2, SLC2A1, CD83, HOXD10, KRTAP2-3, ANXA10, PLA2G4A, CMPK2, ITGBL1, GCLM, NT5DC2, RSPO3, CPXM1, GREM2, SEMA3A, MTSS1, EDIL3, PARP9, BDNF, IFIH1, TALDO1, SLC15A3, GALNT1, L1CAM, SLIT2, SLC25A37, CLDN11, GBP2, FMC1-LUC7L2, ANGPTL4, LAMP3, NLRP3, PF4V1, DENND3, RFLNA, AMN1, IL24, HPSE, MCM8, CCNG1, ALS2CL, SORCS2, SORT1, TRPS1, ADIRF, RANBP1, COL6A3, CPED1, DIO2, RIPOR3, C1GALT1C1, SLC9A3, GPR4, CCL20, PENK, DSEL, CNTNAP3, XRCC3, MFSD6, RFX8, OCIAD2, ALDOC, FASTKD1, ABTB1, GALNT15, COL12A1, SERPINE2, TMEM204, NQO1, ANKRD1, PDLIM3, SCNN1D, H1-10, HERC5, ALPL, F2RL1, AGAP6, IFIT3, IFNE, VSTM2L, ISG15, QPRT, RARRES2, HSD11B1, CREBZF, CD14, ID2, MMP1, HELZ2, SYNPO, TMEM256, GK, TCIM, APCDD1L, FZD8, GPAM, IDH1, FBN2, GPR146, DBNDD2, BMP6, KCNMA1, CLDN14, SLC43A3, PMEPA1, FKBP7, SOD2, PLAAT4, JUP, FST, PIDD1, HERC6, GLT8D2, DIRAS3, SP100, UCN2, SLC22A23, SFRP1, PTGER2, GNG11, NAV1, RND3, MCM2, CNOT6L, YPEL3, SYTL2, LOXL3, FIBCD1, EVA1C, PTGIS, EBF4, TMEM59L, OAS3, OXTR, RSAD2, PAMR1, PRSS23, CSF3, ANKRD36, TEK, CHGA, CLVS1, KIF26B, PRRT2, HRCT1, LENG8, SAMD11, PARP14, CITED2, CDH4, HMOX1, F2RL2, CYB561A3, HYPK, IRAK2, TFPI, CCL3, PLCB1, ADGRL4, TLR2, ALDH1L2, ACVR2A, ROBO1, RGS3, GPC6, HPD

Column: 13148_2016_201_MOESM2_ESM.xls-Tab2_LT-P6-DEG-Table_2_Diferential_expression_genes_between_LT_and_P6_cell_lines
Genes (870): ITGB5, ACE, HAUS4, PROCR, GPR4, ERGIC1, CD7, EPHA4, LXN, GBGT1, CHCHD10, DNAJB9, ZNF667, CPT1C, UNC93B1, BHLHE41, DYNLT2B, TMTC1, IL1RN, STMN1, KANK1, ANKRD2, SCUBE3, COL5A3, IDH1, GDNF, PLAG1, PENK, RALGAPB, FST, TGFBR3, DKK3, P4HA1, EDNRA, FZD8, S100A4, DLX2, RFLNA, HRCT1, MEGF6, AMPH, ZSCAN18, APOL1, HINT1, OIP5, CKS2, CFH, TSC22D1, PRKG2, NKX6-1, RDH10, PLAUR, BTN2A1, APOE, FAR2, ATG16L2, HMOX1, NFIX, CES1, ARG2, IRX5, PPP4R4, GSTM5, PLAC9, GADD45A, GALNT18, AURKB, STMN3, IL6, MMP2, RAB38, DCN, OLFML3, MAOA, TFRC, OPN3, SIRPA, DBP, ZDHHC20, CREBZF, NCAM2, CPT1A, CLDN11, TIMP1, SERPINB2, MFAP2, CTSD, RGS17, ABCA6, LTBP2, TMEM204, BLOC1S5, FAM47E-STBD1, SLC22A17, PCDH10, CYP4V2, HIF3A, COL16A1, SNX18, VEGFA, CYP2S1, FER1L6, MASP1, TGFBR1, ADGRA3, RMI2, TMEM119, CCDC85C, COL5A2, MICAL1, HCLS1, CYP1B1, CELF2, TM4SF1, TMEM171, RARB, MYBBP1A, POR, EPHB2, ENOX1, NEGR1, SLC12A9, EN1, CLU, LRCH2, GGT1, NALCN, TCIM, GPAM, GPHRA, RAC2, CSF3, DHRS3, CKS1B, NID2, SUSD2, BDNF, AKAP19, CLEC14A, BEX1, TPBG, SLIT3, TSPYL5, SLC38A7, ALDH1A3, ANAPC4, SDC2, KRTAP1-5, BTBD3, SLC4A2, TMEM59L, NPR3, CDH11, PID1, BACE2, C1orf54, LRRC17, H1-10, TMEM200A, APCDD1L, CXCL6, GLB1L, CARMIL1, SEZ6L2, FZD1, TGFBI, KIAA1586, HOXC4, IL1R1, NTNG1, OXTR, APOC1, A4GALT, H2AZ2, CPNE8, ATP8B1, MOCOS, CLMP, CDIP1, OSMR, MGARP, NTSR1, THBD, PTGIS, ADGRG1, HCFC1R1, THBS1, C1GALT1C1, LTBP1, GCLM, ATP7A, FKBP14, TSPAN15, AEBP1, MMP9, TES, ZNF415, SRPX, SPOCK1, FLRT3, GALNT7, SMIM43, PGGHG, MLPH, KRTAP2-3, CPXM2, ENPP2, ADAMTS12, PTGES, TXNIP, EFS, NR2F1, MFSD6, PDE4D, SYT11, NHERF2, IL4R, DAW1, GJB2, CXCL1, LPAR1, PITPNC1, B4GALNT4, CXCL3, SOX4, SLC2A10, HMCN1, ISYNA1, PFKFB3, STIL, GAREM1, ITGB1, NGF, MYADM, F2RL1, ATF5, SALL1, MYO10, MN1, PRUNE2, EYA3, ANKRD1, AKR1C1, SLC7A11, ADAM12, CACNG7, TMEM47, RNASE4, FLNB, FANCA, FHOD3, CXCL5, GALNT5, SLC38A5, LSAMP, LSM3, CDKN2C, AKR1C2, ABCC1, FMN2, NDUFC2-KCTD14, DOK6, NEDD4L, FRMD3, TMEM131, ARL4C, LAMB1, PYROXD2, PCOLCE, CCN2, CYP27A1, AHR, FBXL13, CXCL2, PTGS1, PDK4, TMEM131L, EEF1A2, SECTM1, NETO1, GPRC5A, IRX1, PDGFRL, DEFB135, MOK, IL17RA, PHLDB1, COL6A2, HSD17B4, ZMPSTE24, SLC22A31, STOM, BAMBI, CADPS2, F2RL2, STAMBPL1, CDH10, APLP2, ZNF385D, H4C16, RASSF7, PTGER2, MFAP5, LEP, PARP8, CDH4, HR, CYB561, WLS, LBH, ABCC3, SAP25, TRO, CTSC, IDUA, PTN, VSTM4, PLXNB3, IL7R, ARHGEF26, RNF182, PTTG1, KCTD12, GRIA3, ASIC1, HPD, AMZ1, PTPRN, LAMA4, ADGRD1, MCAM, GPAT2, LRRK2, SLC2A1, ATP13A3, SULF1, FJX1, TREM1, RCAN1, TRPV2, HOXA6, CRLF1, EVA1C, PON2, HAS2, IL13RA2, FAM20C, KIF26B, CDKN3, SERPINB9, GRK4, SH3PXD2B, GLT8D2, DBNDD2, FBN2, CCNO, USP40, BDKRB1, PSEN2, TNFAIP6, MBP, ATP10A, GPC1, PSD3, TP53I11, LCP1, PXDN, CCL20, QTMAN, GPR146, DPYSL4, FADS2, CCDC8, PLCB1, CAMK1G, CEMIP, RPS12, SMPDL3A, ACVR2A, RAP1GAP2, ABCA8, SVEP1, SLC29A4, PGD, PPP4R3B, HYPK, LDLRAD2, IL11, HOXD11, LRRC20, TBX5, RPA3, TFPI, PDZRN3, GJA1, IL24, KLF5, QPRT, STC2, PDLIM3, FNTB, LACC1, SLC12A7, PDE7B, GPRC5B, TXNRD1, ARHGAP29, OLFM1, BLOC1S1, SMOC1, PAQR5, CAT, ATF3, KCNE1, COL18A1, CYB5R2, EPHB4, LARGE1, VLDLR, LFNG, ZFYVE28, HGF, NRGN, COL6A1, STARD10, SERPINE2, P4HA3, NFATC4, GCNT2, PODXL, H2AZ1, GAS6, IFI30, DMC1, PMP22, TSPYL4, LTBP4, WNT5A, ZDHHC9, PTP4A1, FBLN1, ULBP3, ACKR1, DIO2, CDCP1, LRIG3, TROAP, TNFRSF10D, FAP, GAL, SLC25A20, PTPRF, ROR1, NFIB, CD109, PSIP1, DYNLT4, PLPP3, ANGPT1, CSRP2, SQSTM1, CYGB, CD274, SYNGR2, PCOLCE2, CTSK, NDN, TFPI2, ACOX2, PLIN2, TRPA1, GLMP, PTPRS, FHL1, DSEL, SYNPO, IGFBP5, PGF, ANO10, ARSI, NAP1L3, MRC2, HYCC1, QSOX1, C5orf46, SLC8A1, ASS1, RPS6KA2, SLC6A8, CDKN2A, GULP1, CRIP1, DLX1, RAMP1, IL6ST, CENPM, COLEC12, CTSL, HEPH, AREG, PRRX1, NTNG2, EPHX1, SLC17A9, PI16, ITPRIP, KRT17, ADAMTS1, LUM, HTRA3, CLEC2B, VGLL3, LCE1F, KHDRBS3, FBLN5, MCM2, G0S2, TMX3, PLPP2, PIK3CD, NBL1, FGL2, GREM2, HOXA5, NAMPT, DSG2, ITGBL1, GYG2, YPEL3, H2BC11, DUSP23, NEFM, MMP1, SPON2, AADAC, TTYH3, SEMA3A, ARSA, LURAP1L, KCNE4, STEAP2, CNIH3, CNTN3, FGF12, XYLT1, OCIAD2, EZH2, SLC38A4, TYMP, CCNB2, SLC16A4, CSTA, EDARADD, TBX3, FBN1, AMIGO2, MCC, ZNF469, TNC, DEPP1, CSGALNACT1, LYNX1, AR, COL3A1, CARHSP1, CBX5, PIMREG, CCL2, SLC67A1, ISLR, ACO1, TNS3, PTPRQ, SERPINF1, FOXF1, TMEM100, VNN1, HERC4, FMOD, NRP1, PMEPA1, F10, OSR1, SHC3, PPP1R3C, RND3, FAM180A, CAMK4, EFEMP1, CCN4, FKBP7, CHML, RAD51C, SPDL1, IGFBP3, HHIP, NETO2, ROS1, LPCAT2, ST6GALNAC3, RARRES1, TBX1, MMP14, CHAF1B, KRT19, SLC37A2, WEE1, SLC1A1, SLC30A1, SAPCD2, CPA4, ASAH1, CBR3, TMTC2, APBB1IP, PDPN, LOXL3, SMOX, HS6ST1, SORCS2, NT5E, LIMCH1, DUSP2, PLA2G4A, PLSCR4, CRISPLD2, PF4, EMC10, MT1E, FOXC2, MMP12, EYA2, C1R, BOC, DPP4, NPPB, SNRNP27, HOXB6, PWWP2B, BMP1, CACNB2, KIF20A, SH3RF3, ZNF343, NLRP3, NR4A2, QPCT, EPSTI1, SYN1, CRABP2, PBX1, COX7A1, COL27A1, RANBP1, CD55, ENC1, TMEM54, EREG, SLC22A23, HMGB2, GALNT1, NCEH1, SH2D4A, C1S, RELN, LGMN, CANX, AKR1E2, CXCL8, TIE1, COL12A1, STING1, MYRF, PHLDA1, CDH6, KRT18, CCR10, ABCA1, CD9, TFAP2A, TMEM132A, CGREF1, GPC6, LDLRAD3, C1QL1, RMDN2, FAT1, PCDHGA12, HECTD3, ATP2A3, SERINC2, SAMD9L, EPDR1, KRT7, COL10A1, CHST2, IFI27, ZNF503, MOXD1, MMP3, PLAU, JCAD, PF4V1, TMEM233, BLVRB, VDR, C1QTNF1, SLC1A3, ANGPTL4, GNG2, TNIK, CCL28, GAS1, B3GNT2, CENPA, NLRX1, TMEM106C, NPAS2, HOMER2, ESM1, LHFPL2, STC1, PCDHGA10, DOK5, CSF1, ARSJ, DPT, TNFRSF10A, SYNPO2, STRA6, TGFB3, POSTN, ROBO1, SLIT2, IFI44L, SELENBP1, TK1, BORA, GNG11, EPB41L5, IFITM1, GPR155, NEFL, TNFRSF14, ZMAT4, HSPA5, CNTNAP3, MEDAG, B3GNT4, ROR2, B3GALNT1, PSG5, FSTL3, BBS7, NOG, DGKI, RSPO3, COL1A2, TTC12, SPC24, PDGFRA, LTBP3, BGN, FNDC1, DUSP1, PCDH9, SLC38A1, SNAI1, TAFA3, FKBP9, CRADD, LMF1, SLC27A4, MME, SCN9A, RECK, PINLYP, ANTXR1, BCAM, UBALD2, ITGA2, FEZ1, MEST, ANXA10, PAPPA, C11orf87, ACTG2, HSD11B1, MFGE8, COL8A1, PAMR1, TYMS, TERT, HOXD8, ARHGDIB, TEK, IL33, AKR1C3, RAB20, KSR1, CHPF2, BMP6, NHSL1, ZNF185, FOXE1, CDCA3, TRPC4, ITGB3BP, HMSD, FIBIN, IMMP1L, CUL4B, INHBA, CHRM2, C2CD5, ADGRL4, BOLA1, CPZ, SAA1, BMP2, TNFRSF11B, LAMA2, TENT5A, HAPLN1, KLF4, GLIPR1, POU2F2, GPNMB, TRABD2A, FCGRT, PLOD2, GALNT12, CADM3, TUBA4A, ARMCX2, AGTR1, SORT1, GK, MEF2B, LAMP2, SACK1H, VCAN, TENM2, CDYL2, LRP3, HOXD10, HMGN2, ITGB3, SULF2, DPP7, RASD1, ABCC4, HSPG2, SIAE, HAPLN3, PRSS12, PMAIP1, RSPO4, LIF, ACSL5, TMEM25, TRNP1, SVIL, NYNRIN, CNOT6L, NES, GALNT15, RARRES2, OLFML2B, ACKR3

Column: 13148_2016_201_MOESM2_ESM.xls-Tab3_LTR-P6-DEG-Table_3_differential_expression_genes_between_LTR_and_P6_cell_lines
Genes (1035): GBE1, CD55, PAQR7, AASDH, UGDH, DHRS13, ANKRD10, PLXNA2, LAMP2, DHCR7, ITGB8, BTD, CHCHD10, SERPING1, LGMN, SLC22A31, ENO1, FBN1, OLR1, ANO10, DMC1, DAB2, DDX41, ENO2, STXBP5, MPP4, STS, PTPRU, NPAS1, P4HB, LRRC8C, SLC41A2, CUL4B, CHST11, FLRT3, SAP25, KIAA1586, FSTL3, ARSA, HOXA5, PIGS, IL33, GFPT2, COL5A2, HOMER1, ELFN2, TENM2, AADAC, TMEM119, CYP51A1, ADAMTSL1, PGM2, SRPX, EXT2, P4HA1, CKAP4, CXCL2, SPSB2, EPHA5, LY6K, F10, IL11, POFUT4, PIGK, PCDH9, UCN2, PHYHD1, MRC2, CERCAM, SPARC, HMGCS1, FBLIM1, PGK1, TCAF2, SMO, DAAM1, BSG, EHD2, HSPA2, TRIM58, B4GALNT4, TFPI, BTN2A1, SAA1, ITGA3, MACROH2A2, GLIPR1, TIMP3, ENG, MYDGF, IFI30, VGLL3, BCAM, KRT34, CEMIP, ADGRL4, MAN1B1, MSN, REV3L, KRTAP1-5, POFUT2, PRDM1, HS6ST1, DERL1, RAP1GAP2, AREG, COL10A1, FGF2, HIF1A, BNIP3, PDIA4, IFI27, PARP8, NPR3, LOXL2, SIL1, PPME1, SMPD1, CD200, RCN1, SNAP25, GPAM, PCOLCE, TM9SF4, KIAA1549L, ROBO1, INHBA, B4GALT4, KRT81, SSR1, VDAC1, IFITM1, GNB4, BMPER, ELOVL5, IL27RA, DCHS1, CYBA, FAR2, SLC49A3, POSTN, CCDC85A, FNDC3B, HSP90B1, PRR16, CCND1, GANAB, KCNJ2, MICALL2, F2RL2, ANKRD37, TBC1D8B, GYPC, SLC7A5, MATN2, SCD, FBLN2, GPNMB, TNFRSF10D, PLOD3, DPYSL4, DKK1, SEMA7A, TMCO1, GPI, B4GALT1, ADGRD1, PLS3, KDM4B, SPOCK1, TMX3, MSMO1, PRDX4, ADAMTS6, CCDC69, DDIT4, PFKFB4, LRPAP1, CLEC14A, PTGS2, ETS1, APOL1, DHCR24, GADD45B, MYPN, LPXN, COL4A2, TGOLN2, LRP12, GRIN2D, TMEM45A, ZNF667, FUCA2, HRCT1, ADAM9, FKBP10, COPG1, IL1RAP, LDLR, ERRFI1, ARSI, CHSY1, NDN, PTPRE, IFI6, ADAMTS4, SULF2, NFIB, PRUNE2, LRRC3, AHRR, PLOD2, RALGAPA1, CD274, INPP5F, GPR155, UBA6, NOMO1, NEIL1, CMPK2, IFIH1, ALCAM, CPE, COL6A1, MYH9, ASIC1, GALNS, C1GALT1C1, LAMB2, ELN, SEC61A1, GLG1, MOK, HDAC5, PCDHGA10, NIPSNAP3A, NUCB2, BMP6, GALNT1, PDCD1LG2, ISM2, SLC1A1, H2AX, PXDN, NEDD9, CRISPLD2, PTN, CMKLR2, ZNF395, SEC23A, CXCL8, CD40, CDH10, GRIA3, PTPRM, NEGR1, OLFML2B, ASPH, TNS1, HCLS1, ALOX15B, FADS2, NOLC1, CAMK2N1, FLNC, BDNF, GDF5, KDELR2, ACKR3, CAMK4, BGN, IGF1R, DSEL, FADS3, SCN9A, P3H4, PTGDS, FLNA, GSTM3, EXT1, EEF1A2, CCDC80, ERLIN2, VSIR, F3, GRK4, EGFL7, TMEM47, RANBP1, SLC7A2, PVR, FXYD1, PLSCR1, SEMA5A, MYC, PPIB, LONP1, ESM1, AGAP6, CTSB, FIBCD1, NUDT7, NECTIN3, RNF150, CRELD1, SIRPA, RNASE4, WNK4, CLDN11, HLA-DQB1, FUOM, KRT19, PCOLCE2, SLC8A1, CALR, LMAN1, MAGED1, ITGBL1, CHST6, IL4I1, SDC4, FAM229A, GPX3, COL5A3, SLC25A29, IFIT2, ABI3BP, ALDOA, PDE1C, SYT1, CRIM1, KCTD15, NPIPB3, NEFL, TMEM50A, ENC1, P4HA2, ZWINT, COL8A1, PPP1R3C, FPR1, TMT1A, CDA, STING1, SH3RF3, SERPINB9, GPRC5A, SAMD9, H1-1, PDGFC, SNED1, ROR2, INSIG2, PF4V1, PROCR, MMP1, PI16, LRP8, C1orf54, INSYN2B, KCNK6, CD248, MAP9, SUSD2, SLC16A1, ERAP2, CSGALNACT1, TNFRSF11B, PTGIS, RASL10B, ARHGAP31, FZD6, RARRES2, XAF1, FGF11, BATF2, SARDH, CDC50A, ANXA10, ALPK2, RALGAPB, APCDD1L, DDAH1, HINT2, ERP44, MAP2K1, COL4A1, LMF1, ABCC1, NOMO3, ADAMTS5, LRRC8D, APOE, MYO1D, GPAT2, TSSK3, NCSTN, GALNT10, ZSCAN18, NGF, H1-10, PLPP3, HBEGF, PTGFRN, HM13, SGK1, DARS1, EPG5, RIPOR3, MCM8, MNMIP1, ELMOD2, NRN1, IL24, COL13A1, CANX, CLVS1, RRBP1, SNRNP27, MMP11, MGAT1, SLC39A10, TP53I11, COL12A1, LIMA1, PRKCSH, EPDR1, EFEMP1, SERPINH1, ISG15, ATP2C1, P4HA3, SLIT3, GCLM, SLC16A4, THNSL2, RTN4RL2, CDH6, PCDHGB4, HSPB7, NPTX1, PTGER3, PLAUR, GGT5, EPHA4, ZNF699, PCDHGB2, B4GALT7, TPI1, JCAD, RHBDL2, FAM177A1, EBF4, ADAM12, ITGA5, SCUBE3, ARMC9, SVEP1, SNX25, FRAS1, DSP, FDFT1, TIMM10, PFKP, OAS2, PCDHGB3, NECTIN2, VEGFA, SULF1, LDHA, WNT5B, SLC2A1, IFIT1, LAMC1, AGA, SCG5, P3H1, SQLE, PLAU, RAB20, PPP1R3B, XYLT2, PLOD1, TBX2, PXYLP1, SLC35E1, GREM2, HDAC9, H4C5, MXI1, MANEA, LOXL4, UXS1, IL7R, GALNT2, LUZP1, MMP12, EMC1, ARSJ, RASD1, GALNT18, STRA6, HMOX1, SPAG4, FBN2, DUSP5, OLFM1, SOCS1, FRMPD4, GDPD5, CCSER2, BAMBI, DAW1, PDK1, LAMB3, ARRDC4, RGCC, YIPF5, ANGPT1, SLC2A13, HRAS, TNFSF4, TFPI2, SLC2A3, TIMP2, FN1, NREP, PPIC, SLC4A11, MAP3K5, MEDAG, H2AC25, RPN2, HTR7, XXYLT1, BMP2, CD276, RUSC2, SLC18B1, TMEM154, ALDH1A3, PREX1, HAND2, PRRT2, BNIP3L, ADCY7, MAP1A, MAGED2, SLC37A2, CADM3, FKBP14, PINLYP, TXNDC5, LRP5, SOD2, SDC2, ITGA11, ALOX5AP, SLC22A23, CERS6, COL1A1, MYADM, B3GNT2, PTX3, ANKH, AKR1C3, MGAT5, RNF122, DYNLT4, RORA, MFAP4, PDIA3, TMED10, TSPAN13, CHPF2, OCIAD2, ATP6AP2, DRP2, GALNT15, PRKG2, HSPG2, C1orf198, PCDHGA11, OS9, FLNB, AOX1, ATP2A3, ITGB1, TPM1, PON2, COLGALT1, SUMF1, FILIP1L, IGSF8, PDPN, APP, LPAR2, PPBP, SLC16A3, CTSK, SRGN, SCARB1, AP1S2, MT1M, NUCB1, PPP2R2C, LYN, RELN, CNIH3, ULBP2, SERHL2, DSG2, AFF3, YEATS2, ATP2B4, RNASET2, BHLHE40, BOC, CRYAB, BST1, PENK, CHRM2, ICAM1, ROR1, GABBR2, H1-3, ARLN, THY1, ANG, CCN1, CD151, CMTM4, ANPEP, TLCD4-RWDD3, FNDC1, P3H3, ADAM33, TBL2, MOGS, MTSS1, ERO1A, ADAM19, CHST2, NRCAM, TMEM131, LIMS2, FGF12, TJP2, HCFC1R1, ACTN1, DNAJC10, PRKAR2B, SLC7A11, GPR146, SLC12A8, TMTC1, RDH11, SLC44A1, CPXM2, LRRC17, NOX4, HEG1, ATP10A, DNAJC1, GSDMB, RGL3, LDLRAD2, C1GALT1, PAPSS2, OAT, F2RL1, MEGF6, KCNJ8, TFRC, MAP2, BCHE, LOX, KRT18, MMP23B, PLA2G4B, BMP1, SEC14L2, ATP6V0E2, NRP2, FSTL1, SNURF, SPINT1, SEMA4B, STT3A, STARD4, IQGAP1, PSG5, OSMR, CCDC102B, KRTAP2-3, HSPA13, ADGRL2, COL1A2, BCAP31, FNTB, RASGRF2, TAGLN, ZDHHC9, CLGN, HMGCR, FRMD6, GALNT6, SPON2, QPCTL, GPC1, FAM180A, HAS2, ERGIC1, CNTNAP3, CAVIN1, LNPK, MBP, MMD, DIRAS3, TRPV2, CLU, ABCA7, DNER, ISYNA1, TLN1, P2RX5, XYLT1, CD59, PTGS1, FAM3A, ANGPTL4, CYB5R2, GALNT12, DUSP1, MX1, UNC5B, HSPA5, KDELR1, IRX3, TRIM47, AGRN, PRSS23, COG6, SRPX2, HYOU1, LURAP1L, IL34, DNAJB4, CD68, TGFBI, IGFBP3, COMMD3-BMI1, CCL20, TCAF1, OLFML2A, PLPPR3, IGFBP7, NOMO2, EIF4EBP3, MEF2B, MEST, CDH13, LAMA4, HK1, SPTLC1, SAMHD1, TMED9, WSB2, SUSD3, PDIA5, MXRA7, TTC29, TNFRSF19, TMEM231, RGS2, LEP, RFLNB, MYO1E, PGAP4, LOXL1, CXCL6, FAM162A, P3H2, ATP6AP1, SLC19A2, SLC1A3, SPHK1, CXCL5, PHF19, CCN2, MROH6, FER1L6, ELL2, TRABD2A, GSTM5, HSD17B12, FAM234B, LRRC20, TMEM131L, C5orf15, PPP1R13L, CAP2, TRANK1, RANBP17, HK2, TIMP1, TSKU, TGFBR1, MASP1, AK4, DNASE1L1, CMIP, PTPRN, UGGT1, TMEM41B, RPN1, CGREF1, GPHRA, APMAP, HILPDA, IL19, NEFM, PLXNB3, CDH2, VKORC1, COL3A1, CTSZ, CRLF1, SUSD1, CLSTN1, CCBE1, EDIL3, TVP23B, FZD8, TMEM214, SNCG, VCAN, CD74, FBLN5, CERS5, STAMBPL1, CDH4, SIDT2, PTPRQ, LAT, MTSS2, DOK5, CNOT8, YJEFN3, LGALS3BP, ALDOC, BPNT2, PPFIA4, EBF1, GAPDH, RBP5, ITGA1, GGCX, NOTCH3, NEK7, CILP2, KRT7, IGF2BP1, DBP, B3GNT5, ITGB3, THBS2, TFAP2A, PTPRD, MX2, TROAP, PGRMC1, ARMH4, PANX2, XG, SMOC1, TRAM2, PDIA6, ACADVL, IL13RA1, IGFBP4, ALDH18A1, SACK1H, PCYOX1, B3GALNT1, HAS1, PAM, PLPP4, SGIP1, FAM167B, MYO10, NYNRIN, ITPRIP, PYGL, AXL, KCNE1, COPB2, LIF, OAS1, KDELR3, CPPED1, NT5E, ARSD, GALC, SNAI1, TMEM233, IFIT3, ACVRL1, PDGFRL, GPC6, RCN3, HTRA3, SYNPO, MIA2, GOLT1B, HACD4, MGARP, SEC62, COL6A2, TERT, ERAP1, PTPRF, GYS1, SDC3, CRABP2, VLDLR, CA9, MMP3, CD7, CYP1B1, INHBB, TSPAN9, SEL1L, IRF7, CXCL12, C11orf87, CENPW, LXN, LOXL3, RASSF10, SLC9A7, THSD4, PLPP7, CCDC8, SUN2, PLCB4, PFKL, TUSC3, APLN, CLEC2B, HAPLN1, SLC38A5, KCNE4, GPRC5B, S100A4, NAGS, ZDHHC20, NTN1, MOSPD2, EMP1, EBF2, TMTC3, TMEM87A, ULBP3, NDST1, DKK2, MFAP5, CDC25B, TBX15, DNHD1, LMCD1, AFAP1L1, FKBP7, TLCD3A, PDE4D, COXFA4L3, KCTD11, ENTPD7, DDOST, AMT, RPS6KA2, NPC1, PRR5L, KIRREL3, ADAMTS1, TREM1, SGMS2, CDCA3, DBN1, TCTN2, DCBLD1, TTC3, PORCN, CRIP1, SSTR1, PRR5, TUBA1A, NAPB, NDRG1, H4C3, ZMAT4, RAD51C, TRAM1, FKBP9, SEMA3C, RGS4, CEP170, CARD11, ROS1, RSPO3, SEMA3F, CHSY3, TMEM200A, PLK2, SIK1, DIO2, PEAR1, DIPK2A, MXRA5, HFE, TES, ACLY, IL13RA2, CHST7, SOD3, BMF, SH3BP5L, CALU, CDH11, SERPINE1, COL5A1, ANKRD1, MPI, GLRX, MMP19

Column: 13148_2016_201_MOESM2_ESM.xls-Tab4_LT-L-DEG-Table_4_DEGs_between_LT_and_L_cell_lines
Genes (727): CPS1, MAP2, VGLL3, EMILIN2, COX7B, CHML, ACKR1, CEMIP, MCM8, ADGRL4, CACNG7, ATP5MJ, TRPV4, IL33, BTBD3, RPL9, SMAD9, CYP4V2, ROR2, DUSP23, ZNF667, ZNF503, RASD1, TENM2, AMPH, IFI6, DMKN, PDZRN3, RPS13, S100A6, MFAP5, HOXA6, ATP5F1E, CPZ, ICAM1, TRIM21, MX1, TLR2, IFI44, TNFRSF10C, COPZ2, PSTPIP1, STAP2, GDNF, PLAAT4, CCL2, CAV1, BTBD19, GBP5, RTP4, SMOX, DTX3L, P2RX5, RPA3, DPP4, DDX60L, HAS2, VAT1L, NPPB, BLOC1S5, FAP, AMN1, PSG5, TRPA1, ANGPTL2, STC1, C1QL1, SEC61G, SECTM1, CCL5, NPAS2, TMEM140, PLPP2, LTBP3, DUSP4, HMCN1, PLAUR, TNC, LRIG1, TMEM59L, CXCL10, JAM2, COLEC12, RPL23, KCNMA1, RPL12, H4C16, NTSR1, HMOX1, STING1, ZC3H12A, DACT1, MMP9, TP53I11, HAS1, SUMO1, CFH, TSPYL5, BCHE, CPT1C, RANBP1, STC2, CGREF1, MFGE8, ATOX1, LAMP3, KRT18, SYTL2, PLIN2, BNC1, BMP2, PIR, IL1RN, IL13RA2, OLFML2A, ROS1, ATP5MK, CCDC120, TVP23C-CDRT4, RGS4, NACA, BAMBI, NFE2L3, TNFRSF11B, SYNGR1, TMSB10, VCF2, GPRC5B, TRO, RAB3IL1, AKAP19, SLC2A6, CYB561, IFIH1, UCN2, HERC5, TIMM10, VCAN, PREX1, CMPK2, CPT1B, NKX6-1, BGN, CCL28, NAMPT, VSTM4, ARL6IP4, BMP1, LPAR1, GDF15, CADPS2, RPS3A, CHST15, TMEM132A, SVEP1, PRRX1, LY6K, COL12A1, DGAT2, OAS2, GJA1, CD82, CXCL8, COL10A1, TMEM51, NDUFB1, UQCRQ, CNIH3, BMPR1B, LRP3, DKK3, SYNGR2, TRAF1, SAMD11, NETO1, SLC38A1, SLC22A23, RPS14, SOD2, LGMN, SLC15A3, CYP27A1, BATF2, IRX5, GBP2, FBLN1, PPBP, APOL3, PID1, NR4A2, CDKN3, RPL39, TK1, EN1, IFI35, SLC16A6, CD14, CCN4, CDRT4, SYNPO2, MX2, GK, REC8, ITGA2, FRMD3, FLT1, TMEM171, H3C2, ACSL5, MGARP, DPYSL4, SQSTM1, DIO2, TMEM256, IFI27, CHCHD10, NTM, CSF3, LIPG, C1orf53, CPT1A, IL4R, SHC3, ZNF229, ADGRD1, TES, P2RX4, DOK3, AREG, KCNJ15, CCDC8, B4GALNT4, HLA-C, SVIL, PTGS1, TIPE3, ITGA7, SUSD3, SCUBE3, HEPH, BEX1, C1orf198, SFRP1, OPN3, SPDL1, SPON2, CCL20, DENND2A, IFIT5, DENND3, BACE2, PAPPA, CLDN23, DMC1, RPSA, VCAM1, HAPLN1, CRISPLD2, ZNF219, NRROS, DCN, CPED1, SH3BGRL3, CYGB, PARP8, ITGA1, TFAP2A, SAA2, EREG, CD83, PLSCR1, MT1E, HFE, ATP5ME, PDGFRL, LRRC17, ANGPTL4, FEZ1, NHSL3, ANKRD2, RPS27L, HOXD8, FGF12, FAM180A, SEZ6L2, PDPN, RSPO4, LRRC61, KANK1, MMP8, SERPINB2, SHFL, EPDR1, KSR1, ATL1, USP53, ISG20, PTTG1, IFIT2, IL15RA, HEPHL1, CCNG1, LARGE1, PLSCR4, OLFM1, HERC6, GCNT2, CLU, ABCA8, CNOT6L, ACP7, MEST, MBP, PLPP3, PPP4R3B, CSF1, NLRX1, IFITM1, CCDC9B, SLC4A2, ISG15, PARP12, KLF11, PTPN3, SHISA2, ITGA10, ATF5, PLA2G4C, MICAL1, PF4, CCL7, PLA2R1, AEBP1, MLPH, ID4, ZNF415, KLF4, FAR2, HNRNPDL, GBGT1, ATP2A3, PWWP2B, XAF1, A4GALT, SACK1H, SERPINF1, TRIM22, SERPINE2, EYA2, TGM2, RPL5, STX1A, HR, PARP14, DDX60, CTSS, IL4I1, MMP1, CDH6, MYOCD, GMPR, ADM2, DHX58, LGALS3BP, CTSF, MAOA, CSRP2, C2CD5, SCNN1D, DAPK2, SLC1A3, PARP9, PCDHGC3, C3, STEAP2, ID3, DHRS3, IGFBP2, S100A4, DIRAS1, RSPO3, RPL27A, IGFBP5, BCL6, GPM6B, ABHD2, PRR5, C1S, ATP9A, SSH2, IL1B, LSM3, CD74, VDR, CAMK4, CPXM2, RPS12, LIF, SULF1, GALNT18, FZD8, NBL1, RPP40, WLS, NEFL, SAMHD1, LY6E, SMOC1, PDLIM3, PPP4R4, SLC12A7, SLC7A2, C1R, EMC10, MYPN, SH3RF3, LRRC32, ZSCAN18, OLFML2B, MT1M, MMP14, PGAM2, TXN, HMGN2, GLB1L, TSC22D1, USP18, F10, RBM26, CES1, OSR1, RARRES2, ITGA6, THBS1, NR4A1, EFS, PARP10, OASL, IRF7, GPR68, CPA4, KCNAB3, CTSK, NEDD9, DDT, RPS29, DEFB135, GALNT12, CXCL3, COL16A1, TMEM132B, ALPL, SLC17A9, KCNJ12, STOM, BORA, PTPRO, HINT1, TRNP1, NLRC5, TIMP1, TNFRSF14, DPT, SORCS2, EGR2, IL6, SELENBP1, CCSER2, ENC1, RPS23, IFI44L, GPAT2, IL32, TMEM25, PMP22, NDN, FAM43A, ACE, ABLIM1, ID1, SERPING1, QPCT, ZFYVE28, APBB1IP, NFKBIZ, F2RL1, TRANK1, GPNMB, MORN2, CSF2, RPL38, ABTB2, MRPL33, FMC1-LUC7L2, NTNG1, GAS6, RBPMS2, SLC7A7, LMF1, RSAD2, ATP8B1, UST, HDAC9, POC1B, SLC22A4, FBXL4, FABP5, GRIA1, SAMD9L, GAS7, RAP1GAP2, CMTM1, SAA2-SAA4, ARL4C, NRCAM, CXCL1, TYMP, IFI30, SMS, CYP1B1, OXTR, TNFAIP6, MFAP2, ACTG2, PLAU, RALGAPB, RPL7, EPHB2, RPS15A, BMP6, SLC9A3, INHBA, TM4SF1, FADS2, GCNT1, FAM20C, LYNX1, TMEM126A, IL18R1, PDXDC1, CHGA, APLP2, TLR3, ANAPC4, TMTC1, NYNRIN, STAT1, MGAM, IFIT1, CRIP2, ZNFX1, FLCN, PARD6G, DUSP2, OAS3, PRICKLE1, CYB5R2, LY96, CDCP1, TSTD1, GALNT6, RPS24, ZNF185, MDFI, SAA1, IFIT3, ISYNA1, SRPX, CLDN14, IRAK2, SHROOM3, TGFA, SLC39A14, TGIF2-RAB5IF, DIRAS3, TMEM119, PCLAF, PGGHG, NPAS1, IDUA, KIAA1586, NR3C1, SERINC2, SOX4, MRS2, ZNF341, AMPD3, BST2, KREMEN1, ATP10A, CARD11, NEO1, MIF, NGF, UNC93B1, HIF3A, ARHGEF4, POSTN, L1CAM, HLA-B, EIF2AK2, FCGRT, ZP1, HOXA5, TFPI2, MASP1, FKBP5, RCAN1, CCDC12, EDARADD, PRRX2, COL7A1, CXCL2, RRAD, BRSK1, LIMCH1, TNNT1, CPNE8, CCND1, PDK4, PEF1, PCDH10, NPTX1, SLC38A5, MEGF6, VEGFA, HELZ2, SLC20A2, TNFAIP3, SNRNP27, PDGFRA, MOCOS, DSG2, HOXC10, ADAMTS7, CEACAM19, CXCL12, TGFBR3, MFSD2A, EHF, RPL21, EBF4, NEFM, RPS27A, CCDC85A, B3GNT4, CADM3, MRGPRX3, DOK5, RIGI, ISLR, STRA6, NFIB, ESM1, FTL, JUP, SLC39A8, SLIRP, CLGN, PPP1R15A, PPDPF, RFLNA, LAMA2, ETV7, CD9, APLP1, CD55, CCL3, TERT, DRAM1, RIPOR3, INTS2, OAS1, SAMD9, THBD, TNFSF4, RBM24, MMP3, CLDN1, HSD11B1, RELN, TRIM58, RPL17, COX7A1, TNFRSF10A, TBX1, CDH13, PCDHGA12, FARP1, NETO2, PTX3, TXNDC17, IL24, CXCL5, ABCC3, SUSD2, ZDHHC14, CSMD2, TUBA4A, UQCRB, SMARCA1, NT5DC2, KRT19, ADGRB2, HHIP, NR2F1, KCND2, EPSTI1, MAFB, IRF9, TREM1, TNS3, STAT2, DLX2, FIBIN, APOL1, TRPV2, CARMIL1, RUNX1, LRRC15, LTBP1, S100A10, TRIM46, FMOD, MLLT11, ABCA6, CHI3L1
